Paper: PMC11846336
Source: Rummagene, which extracts columns of genes from supplementary tables. Genes are given as human symbols even where the study used another organism, and not in the table's order.

Column: 13148_2025_1828_MOESM6_ESM.xlsx-Targeted_genes_studies-Unnamed_11
Genes (21): CDH1 CXCL16 CYP19A1 ENPP3 ESR1 ESR2 GRHL2 GSTM1 HAND2 HOXA10 IL12B MLH1 PAX2 PTGS2 RASSF1 RASSF2 RUNX3 SF1 SFRP2 TSLP TWIST1

Column: 13148_2025_1828_MOESM8_ESM.xlsx-Barjaste_et_al_euto_ecto-Genes
Genes (6): ADCY9 MACROD1 PRDM16 SLC10A6 ZNF808 ZNF843

Column: 13148_2025_1828_MOESM8_ESM.xlsx-Barjaste_et_al_ecto_control-Genes
Genes (57): AMPD3 ARID5A BARD1 C1QTNF7 C1orf210 CAPS CBLC CCT3 CHN2 CHRD CLCF1 CMIP COG2 CREB5 CUL1 EIF4E3 EMX2 ENTPD2 ERG F2R GATM GP1BB HSP90AA1 KLHL31 LAMA4 LIMS2 MACROD1 MOSPD3 MTUS1 PKP3 PLCL2 PMAIP1 PPFIA1 PRDM16 RGS5 S100A4 SACK1E SEMA4A SEPTIN10 SEPTIN5 SFN SHANK2 SLC10A6 SLC39A4 SLPI SORBS2 SREBF1 STARD13 STRA6 STS TACC1 TEK TMCC1 TRIM34 UACA USP6NL ZNF423

Column: 13148_2025_1828_MOESM8_ESM.xlsx-Borghese_et_al_Superficial-Genes
Genes (130): AADAC ADCY3 ADGRD1 ADGRE3 AEN AGBL2 AMIGO1 ANK1 AP1G1 ATG5 AURKA BSN CAB39 CALML3 CAPN10 CBFA2T3 CBS CCDC57 CCDC88C CCM2 CDK5RAP2 CDRT15 CEBPZ CITED4 CLEC2A CNTLN DBNDD2 DCAF5 DDHD1 DEFB125 DPH2 DUSP10 E2F3 EIF3D EMP2 EPCAM ERP44 ESYT2 FBXO25 FBXW2 FCMR FLNC GEMIN4 GOLGB1 GTF2A2 GUCA1B HEXD HRAS HUS1 IFT74 IQCB1 JCAD KCNA3 KIAA1549 KLHL6 KRT40 KRTAP5-7 LIAT1 LIPA LRCH3 LRRC3 MAFF MED7 MEF2A MIS12 MOG MPO MPPED2 MRGBP MRNIP MRPS17 MUC12 NACA NFATC2 NOM1 NOX5 NPAT NPC1L1 OR1E2 OR2T1 OR5L1 OR7D2 PCGF3 PCNP PDIA4 PERP PHYHIPL PLIN1 PLPP2 PLXNA2 PRDM15 PRKCQ PRKCZ PSMB6 PUS7 PYDC1 RAB37 RAD52 RASSF4 RBP5 RCAN3 RIPK1 RPUSD4 RTN3 SEC61A1 SEL1L SEPTIN5 SGPP2 SH2B1 SLC16A4 SLC36A1 SLC37A1 SMN1 SMYD3 TERT TEX14 TGFA TIMM22 TIRAP TMEM97 TMPRSS9 TPSD1 TRAF2 TRMT10C USP8 VIPR2 WSB1 YAP1 ZFP2 ZNF79

Column: 13148_2025_1828_MOESM8_ESM.xlsx-Borghese_et_al_Endometrioma-Nearby_Gene
Genes (97): ACER2 AGPAT3 ANK1 ATP11A BAIAP3 BBX BCL2L13 C8orf74 CBFA2T3 CBS CCDC57 CDC42BPB CDK19 CEP72 CEP78 CFAP20DC CFAP46 CLEC2A CNTLN CRACR2A CSTB DEFB125 DIPK2A DNAAF5 DNAJA2 DNMT3A DRC11 DTNA E2F3 EDARADD ELFN2 EPCAM F7 FAM3B FCMR GABRR2 GET4 GNA12 GNG5 GOLGA7 GOLGB1 HEATR4 HOXD11 HSFX1 INF2 INTS6 ITGB5 JAKMIP3 KAT2B KRTAP26-1 LOXL2 LY6E LYN MAFB MAFF MAP2K1 MPP3 MRGBP MUC20 NACC2 NOM1 PERP PIEZO1 PPP2R3B PRKAG2 PSMB6 PSMG3 PYDC1 RASSF4 RBMX RPH3AL RPUSD4 RXRA RXRB SCAMP3 SCARB1 SLC16A3 SLC37A1 SLC9D1 SMYD3 SNRNP27 SPMAP2 SUMF1 SZT2 TBC1D2 TEX14 TFDP3 TM9SF3 TNNI3K TPSD1 TRMT13 USP17L8 WDR89 ZNF12 ZNF426 ZNF707 ZNF79

Column: 13148_2025_1828_MOESM8_ESM.xlsx-Borghese_et_al_Deep-Nearby_Gene
Genes (58): ATP12A BAIAP3 BLTP2 CABLES2 CALML3 CBFA2T3 CEP72 CFAP46 CNTLN DEFB125 DNAJA2 EDARADD EFCAB13 F7 GAGE2C GAGE4 GNG5 GOLGB1 HEPHL1 HEXD HPCAL1 HRAS HTR3E JAKMIP3 KLC1 KRT40 LRCH3 MAP2K1 MPO MPP3 NACA NOM1 OR2T1 PCDHB7 PERP PIEZO1 PPP2R3B PYDC1 RASSF4 RGS12 RPH3AL SDHA SGPP2 SIX4 SLC16A3 SLC16A4 SPTY2D1 SZT2 TEX14 TEX36 TFDP3 THAP4 TMEM255B TMPRSS6 TPSD1 TRAF2 TSGA10IP UNC5A

Column: 13148_2025_1828_MOESM8_ESM.xlsx-Houshdaran_et_al_proliferative-Genes
Genes (57): AKAP12 ANXA13 CCKAR CDK11A COL11A2 CRIP1 CYP2A13 DELE1 DUSP9 EED ELANE EYA4 FAIM2 FAM181A FCGR3A FRK GEMIN8 GSTM1 GSTM5 H2AC11 HOXA5 HSPA1A IL17B KALRN KLHDC7B KRT34 MOXD1 MRPS21 NPSR1 NTM P2RY14 PER1 PLSCR4 PON1 PSCA PTPRG RAD50 RMI2 RNF126 RPF2 SEPTIN9 SIRPG SMYD4 SPATC1L SPMIP8 TAF1D TCEAL3 TEK TMEM171 TNS3 TRIM69 TRPM1 TSPYL5 ZACN ZNF207 ZNF541 ZNF677

Column: 13148_2025_1828_MOESM8_ESM.xlsx-Houshdaran_et_al_secretory-Genes
Genes (33): AKR7L ALG13 BDH2 C14orf39 CLEC11A CYP7B1 CYYR1 FAM181A FIGNL1 FZD2 GPR26 H1-1 HAND2 HOXA9 HOXD12 IFNGR2 IRX2 KCNAB1 KRTAP21-1 LCE1D MLC1 MSX1 MYO3A NKX6-2 NPSR1 PTPN20 RPF2 TERF2IP TOB1 VCY VNN1 WNK2 ZNF154

Column: 13148_2025_1828_MOESM8_ESM.xlsx-Houshdaran_et_al_mid_secretory-Genes
Genes (121): ADRB1 AGPAT2 ALDH1A3 ALG13 ANK1 APCDD1 ATP8A2 BCOR BST2 C1QTNF6 CCDC185 CCNP CDH22 CDH8 CDK5R1 CDKN2B CFC1 CLDN8 CLEC4C CMTM2 COL12A1 CRIM1 CTNNAL1 CYP7B1 CYSLTR2 DAB1 DAB2IP DAPK2 DLG5 EDNRB FBXL22 FERMT3 FOXD3 FZD2 GATA4 GCNT2 GDF3 GIPC1 GPR75 GRM7 H1-1 H3C12 HAS1 HMOX2 HNF1A HOXA9 HOXC11 HOXD12 IDUA IKBKE IL17B IRX2 KCNE4 KHNYN KL KLK6 LAMA3 LHX1 LRP3 LTBR LY75 MACROH2A1 MIEF2 MPP7 MYL5 MYO3A NEFM NETO1 NID2 NKX6-2 NLRP2 NOL10 NPSR1 PABPC5 PAQR6 PAX3 PER1 PHYHD1 PLEK PLEKHA4 PLOD3 PLXNB1 PM20D1 POU4F2 PRRG2 PRSS8 PSMD5 RANBP3L RASSF1 RBFA RERG RNF126 RPF2 RPL10 RPS12 SERPINB5 SLA SLAMF8 SLC44A2 SPDYA SPNS3 SULT1A2 SUMO3 SUSD2 TAF1D TBC1D1 TBX4 TCEAL4 TCF21 TCL1A TFF3 TJP2 TP53I11 TP53TG3 TRH TRIM58 TRMT44 UXT WT1 ZFP42 ZNF48

Column: 13148_2025_1828_MOESM8_ESM.xlsx-Izawa_et_al-Genes
Genes (147): ADCY1 ADRA1D ADRB3 AHRR ALX4 ANKFN1 ARHGAP12 ARHGAP18 ARHGEF10 ARL4D ASAP2 ASCL2 ATG7 ATP1A1 B4GALNT1 BAHCC1 BCAN BMPR1B BORCS7 BST2 C1GALT1 C2orf76 CA4 CA5A CACNA1C CACNA1H CAMK1D CAPN2 CAST CCDC102B CCDC50 CCNJL CDH19 CECR2 CHST3 CHSY1 CLDN11 CNKSR3 CRTAP CYP11A1 DAPK1 DCBLD1 DIP2C DPP6 DPYSL3 DYNC1I1 EFR3A EIF4E3 EMP2 EPHA1 EPS15 ERRFI1 ESRRG ETS2 EYA4 FAM163A FARP1 FARP2 FEZ1 FOXD2 FOXP1 FRMD4A GATA6 GIT2 GPRC5B GRID1 HDAC4 HLA-DQA1 HOXA2 HOXC4 HRK ID4 INKA2 JDP2 KIRREL2 L3MBTL2 LGR4 LMX1A LONRF1 LRP5 LVRN LY96 MAGI1 MAK MAP3K14 MATN2 MCF2L METTL16 MGMT MTUS2 NCK2 NID2 OR51S1 PCCA PCGF3 PDE10A PEX14 PLAAT3 PLAAT5 PPL PRDM16 PRDM2 PRR14L PRRC2C PRRT1 PTGIS PTPRG RAB12 RBFOX3 RCSD1 RERE RNASE1 RPP25 RUNX2 RYR1 SGK1 SH3BP4 SH3RF3 SIGLEC11 SLC22A23 SLC22A8 SLC43A3 SMAD3 SOD3 SORBS2 SPATA13 SPTY2D1 STX16 SYCN SYNPR TAFA5 TBC1D16 TBC1D4 TCF21 TENT4A TIPE3 TLR1 TMEM131L TNIK TRAPPC9 TRIP10 TSTD1 TTC22 TXNRD1 XKR6 ZFPM2 ZNF423

Column: 13148_2025_1828_MOESM8_ESM.xlsx-Joshi_et_al-Genes
Genes (12): AGPAT5 AHR ANXA3 CCDC146 H3C11 H4C6 PGK2 PGLYRP2 PLEKHF2 RNPC3 SLC18A2 SMCHD1

Column: 13148_2025_1828_MOESM8_ESM.xlsx-Lei_et_al-Genes
Genes (28): ADAMTS19 BST2 CASS4 CSTA ESR1 FHL2 FMO1 GREM2 HPGD JAK3 LTC4S MYOM1 NR5A1 NUAK1 OSR2 OVGP1 PIK3CG PLSCR4 QPCT RNASE1 SFN SLC24A3 STRA6 TCF21 THBS4 TMEM184A TWIST2 ZNF516

Column: 13148_2025_1828_MOESM8_ESM.xlsx-Naqvi_et_al-Genes
Genes (14): BMPR1B CDCA2 DUSP22 HOXA10 HOXD10 HOXD11 ID2 IGSF21 MAFB MGMT RBBP7 TNFRSF1B TP73 ZNF681

Column: 13148_2025_1828_MOESM8_ESM.xlsx-Saare_et_al-Genes
Genes (15): AHRR AKR1B1 APEH CANT1 CST11 ELOVL4 FGG HBE1 HIVEP3 LTK MGAT5B MUC4 NEGR1 PI3 SLC43A3

Column: 13148_2025_1828_MOESM8_ESM.xlsx-Wang_et_al_ecto_euto-Genes
Genes (10): DAPK2 IGSF9B MB21D2 NEDD9 NRP2 NUAK1 RAB11FIP3 RUNX1 SFN SLC29A3

Column: 13148_2025_1828_MOESM8_ESM.xlsx-Wang_et_al_ecto_control-Genes
Genes (12): DAPK2 DKK3 FARS2 HOXA9 IGSF9B MB21D2 NEDD9 NRP2 PEAK1 RFPL2 SLC29A3 ZC3H3

Column: 13148_2025_1828_MOESM8_ESM.xlsx-Yamagata_et_al-Genes
Genes (68): ABLIM1 AKR1C2 AMHR2 ANGPT1 APCDD1 ASPA BST2 C8orf34 CCL26 CDCP1 CSTA CTSK DAPK1 DIO2 EML1 ENPP6 EPHX1 ESR1 ETS2 EXOC6 EYA4 F11R FMO1 FRK GALNT12 GATA2 GATA4 GPD2 GSG1 HOXA2 HOXB2 HOXD10 HSD17B2 IL6 IRF8 LY96 MAPK8 MASP1 MFAP2 MMP27 MMP3 MTSS1 MYRF NR5A1 NTF3 P2RX7 PAG1 PLSCR4 PMAIP1 RALGPS2 RBM24 RNASE1 RUNX2 S100A4 SDC4 SLC1A2 STAR STRA6 TCF21 TFPI TGM2 TLR1 TM4SF1 TMEM119 TNFSF15 TNXB UCN2 ZSCAN31

Column: 13148_2025_1828_MOESM8_ESM.xlsx-Yotova_et_al-Genes
Genes (43): ADAM12 ANO6 ARHGAP26 BCAT1 BNC2 CDKN1B CTDSP1 DDR1 DIO1 DIP2C DOCK9 EPS8 FOXP1 ICAM2 ITGBL1 KCNIP4 KCNMA1 LRPAP1 MSI1 NEU4 NID2 NXN PHF21A PMEPA1 PRKD1 RALGDS RASA3 ROR1 RUNX2 SERPINB4 SFRP1 SLC12A7 SOBP SRPK2 SVIL TCF4 TGFA TLK2 TMEM259 TNXB TRERF1 TRIM26 ZNF710

Column: 13148_2025_1828_MOESM8_ESM.xlsx-Zhao_et_al_euto_control-Genes; 13148_2025_1828_MOESM8_ESM.xlsx-Zhao_et_al_ecto_control-Genes
Genes (6): AJAP1 HLA-C KDM5D NUDT1 PDIA6 PSD3
